Paper: PMC7031270
Source: Rummagene, which extracts columns of genes from supplementary tables. Genes are given as human symbols even where the study used another organism, and not in the table's order.

Column: 41598_2020_Article_59577.nxml--Regulator
Caption: arsenite and antimonite treatments, overlap for four of the top five predicted molecules (Table **2A**)  Predicted upstream regulatorsA. Transcriptional AnalysisOSMDexamethasoneNFE2L2TNFαArsenic trioxideMYCB. Proteomic AnalysisROCK2FOSJUNEFNA417-Beta-estradiolEFNA3
Genes (8): NFE2L2 FOS EFNA3 OSM JUN EFNA4 MYC ROCK2
